Paper: PMC5977984
Gene lists read by software from the paper's tables and supplementary files (Rummagene). Names were converted to human gene symbols, whatever the organism studied; row order is not kept.

Column: Table_5.XLSX-Sheet1-Table_S5_Topological_feature_values_of_key_genes_in_the_miRNA-mediated_gene_signal_transduction_network
Caption: median values simultaneously were identified, suggesting their great topological importance in the network (Table **S5**)  Click here for additional data file
Genes (11): CRK IGF1 MX1 OASL RAB28 RNF2 RNF8 RPL23 UST VAV2 ZNF384

Column: Table_4.XLSX-Sheet1-Table_S4_Degree_values_of_miRNAs_and_target_genes_in_the_miRNA-target_gene_co-expression_network
Caption: in the network, suggesting its important contribution to the downstream target genes around (Table **S4**)  Click here for additional data file
Genes (81): ABRA ACER2 ALG3 ANKRD45 BEX3 CCDC121 CD22 CRK DOLPP1 ERI1 ESAM FAM110B FBXO28 FEM1A FEZ1 FGF5 FUT1 GDPD3 GHR GIP GJB7 GPR83 GRM4 GSTZ1 HAND1 HTR3B IGF1 JAZF1 LDLRAP1 MED18 MEMO1 MORN4 MX1 NECAB3 NIT1 OASL OAZ1 P4HA2 PBX2 PDCL PLEKHG4B PNMA2 PNMT PRH2 PRRG3 PTGFRN PXT1 RAB28 RAB33B RAB39B RETSAT RHEB RNASEH1 RNF2 RNF8 RNPS1 RPL23 RRP7A SIGLEC11 SLC45A4 SLC7A2 SNX20 SON SORL1 SPOCD1 TCAF1 TCTN2 TMC7 TMEM154 UST VAV2 YPEL1 ZNF132 ZNF169 ZNF200 ZNF35 ZNF384 ZNF571 ZNF721 ZNF79 ZSCAN10

Column: Table_3.XLSX-Sheet1-Unnamed_2
Caption: 110 downregulated were identified (all fold change > 1.67 and P < 0.05, Table **S3**)  Click here for additional data file
Genes (183): ABRA ACER2 ACTL6B ALG3 ANKRD16 ANKRD30BL ANKRD45 BEX3 BMP5 C12orf60 C2orf69 CALML6 CAV2 CCDC121 CCDC87 CCDC89 CCL19 CCL4L2 CD22 CD8B CENPU CETP CIART CIB2 CRK CSAG1 CXCL6 DIPK1B DOLPP1 EIF2AK4 ERI1 ERVW-1 ESAM FAM110B FAM216B FAM47A FBXO28 FBXW10 FEM1A FEZ1 FFAR3 FGF5 FN1 FNDC9 FOXA3 FUT1 GABRR2 GDPD3 GH2 GHR GIP GJB7 GOLGA6L1 GPR83 GRAPL GRM4 GSTZ1 HAND1 HLA-DRB1 HMCES HSPB8 HTR3B HTR3C ID2 IFI35 IGF1 JAZF1 KRTAP19-7 KRTAP4-12 LBP LDLRAP1 LGALS13 LSMEM1 MAGEA10 MAP3K7CL MC3R MDP1 MED18 MEMO1 MLLT11 MLN MORN4 MRGPRX1 MRPL58 MTRES1 MX1 NAP1L2 NECAB3 NIT1 NOC2L NPFFR2 OASL OAZ1 OR13C9 OR1B1 OR1G1 OR3A2 OR4D9 OR51M1 OR52N5 OR5AU1 OR5B12 OR5P3 OR6C2 OR7G3 OR8U1 P4HA2 PBX2 PCDHB7 PDCL PDGFRL PLA2G10 PLEKHG4B PNMA2 PNMA6A PNMT PRH2 PRRG3 PTGFRN PXT1 RAB28 RAB33B RAB39B RETSAT RHEB RHOXF1 RNASEH1 RNF2 RNF8 RNPS1 RPL23 RPL36AL RRP7A RTL8C RXRG SIGLEC11 SLC22A5 SLC35E3 SLC37A4 SLC45A4 SLC67A2 SLC7A2 SMCP SNX20 SON SORL1 SOSTDC1 SPATA3 SPINK1 SPMIP2 SPOCD1 SUCLG1 TAAR1 TAF13 TAS2R20 TAS2R31 TCAF1 TCTN2 TIMM23 TMC7 TMEM154 TMEM69 TNFSF18 TPGS2 TUBA1B UST VAV2 VSTM4 WFDC6 YPEL1 ZNF132 ZNF169 ZNF200 ZNF35 ZNF384 ZNF555 ZNF571 ZNF660 ZNF670 ZNF721 ZNF79 ZNG1F ZSCAN10

Column: Table_6.XLSX-Sheet1-Table_S6_The_edge-betweenness_values_of_each_gene-gene_interaction_in_the_miRNA-mediated_gene_signal_transduction_network
Caption: going through it and controls the rate of signal flow. As shown in Table **S6**  Click here for additional data file
Genes (22): ALG3 CRK FGF5 GHR GPR83 HAND1 IGF1 MX1 OASL PLEKHG4B PNMA2 PNMT RAB28 RAB33B RHEB RNF2 RNF8 RNPS1 RPL23 UST VAV2 ZNF384
